Paper: PMC8666235
Source: Rummagene, which extracts columns of genes from supplementary tables. Genes are given as human symbols even where the study used another organism, and not in the table's order.

Column: ppj-ft-11-2021-0164.nxml--Strain_name
Genes (6): C1QL3, KRT1, KRT10, KRT20, KRT34, KRT79
